Paper: PMC12185811
Gene lists read by software from the paper's tables and supplementary files (Rummagene). Names were converted to human gene symbols, whatever the organism studied; row order is not kept.

Column: 12672_2025_2964_MOESM1_ESM.docx-0-ABCB4
Genes (21): ABCD3, ACADVL, AGL, ALG9, ALMS1, ANKS6, AP1S1, ARHGAP31, ARL6, MKS1, NEK8, NOTCH1, NPHP1, NPHP3, NPHP4, OFD1, PEX1, PHKA2, PHKG2, PKHD1, PLIN1

Column: 12672_2025_2964_MOESM1_ESM.docx-0-ASAH1
Genes (21): ASL, ATP6AP1, B9D1, B9D2, BBIP1, BBS1, BBS10, BBS12, BBS2, MMEL1, NHP2, PMM2, PNPLA6, POU2AF1, PTRH2, PYGL, RBPJ, RINT1, RPGRIP1, RPGRIP1L, SCAPER

Column: 12672_2025_2964_MOESM1_ESM.docx-0-BBS4
Genes (21): BBS5, BBS7, BBS9, CC2D2A, CCDC28B, CEP164, CEP19, CEP290, CFAP418, MPI, NOP10, SCYL1, SDCCAG8, SEMA4D, SKIC2, SLC25A13, SLC40A1, SLC51B, SPIB, TALDO1, TCF4

Column: 12672_2025_2964_MOESM1_ESM.docx-0-CSPP1
Genes (20): CTNNB1, CYP7B1, DCDC2, DGUOK, DLL4, DOCK6, DOLK, DPM1, DYNC2H1, MST1, TCTN1, TCTN2, TCTN3, TMEM107, TMEM216, TMEM231, TMEM237, TMEM67, TNFSF15, TNPO3

Column: 12672_2025_2964_MOESM1_ESM.docx-0-DYNC2I1
Genes (20): DYNC2I2, DZIP1L, EOGT, FADD, GBA1, GLIS3, GPD1, GPR35, HAMP, IFT54, MKKS, MTTP, SKIC3, TRIM32, TTC8, TXNDC15, UNC45A, WDPCP, WDR19, WDR35

Column: 12672_2025_2964_MOESM1_ESM.docx-0-HBB
Genes (20): HJV, IARS1, IFT122, IFT140, IFT172, IFT27, IFT74, IFT80, IL12A, IL12RB1, INPP5E, INSR, INVS, IQCB1, IRF5, KIF3B, LIPA, LZTFL1, MET, NEK1
